Gene lists read by software from the paper's tables and supplementary files (Rummagene). Names were converted to human gene symbols, whatever the organism studied; row order is not kept.

Genes (70): CD9 PPP1R15A PSMG1 STIP1 GAPDH SERPINH1 MLLT11 HSPA4 SYTL2 PSMD14 NUP205 EIF2S2 CCT6A PPA1 DDX39A PSMB5 CXCR4 SLC7A5 SQSTM1 BUB1 DHFR SLC1A4 SCD FADS2 CACYBP PSAT1 GBE1 ELOVL5 TES NHERF1 P4HA1 PNP ASNS BCAT1 GLRX HK2 SLC37A4 HSPD1 NFIL3 DHCR24 MCM2 TUBG1 CDC25A ADD3 BHLHE40 ACACA GMPS SLC7A11 FDXR BTG2 MTHFD2 TUBA4A GOT1 PNO1 PLOD2 SLC2A3 TMEM97 PLK1 AK4 FGL2 CCNF HSPE1 TFRC MCM4 RRM2 VLDLR CCNG1 SLC6A6 SQLE AURKA
Column: Table3.xls-Sheet1-Gene
Caption: Click here for additional data file

Paper: PMC9087638
